Paper: PMC9553170
Gene lists read by software from the paper's tables and supplementary files (Rummagene). Names were converted to human gene symbols, whatever the organism studied; row order is not kept.

Column: YRER_27_2123884.nxml--Unnamed_0
Caption: catalase, catalase and G6PDH, IDH and catalase, as well as between IDH and SOD (**Table 2**)  Pearson correlation coefficients between all measured biochemical parametersSODCATGSTG6PDHIDHACOHM–SHLM–SHCP
Genes (5): CAT, CP, H6PD, KLK15, SOD1
